Paper: PMC3805877
Source: Rummagene, which extracts columns of genes from supplementary tables. Genes are given as human symbols even where the study used another organism, and not in the table's order.

Column: 13311_2013_Article_214.nxml--Sirtuin
Caption: As discussed, seven sirtuins have been identified to date in mammals: SIRT**1**  Mammalian sirtuin localization and functionSIRT1SIRT2SIRT3SIRT4SIRT5SIRT6SIRT7
Genes (7): SIRT1, SIRT5, SIRT4, SIRT2, SIRT6, SIRT3, SIRT7
